Paper: PMC6430453
Source: Rummagene, which extracts columns of genes from supplementary tables. Genes are given as human symbols even where the study used another organism, and not in the table's order.

Column: CPR-52-e12526-s005.docx-6-Ortholog_of_target_gene
Caption: data of CRC patients were downloaded from the website (https://xenabrowser.net/heatmap/) and summarized in Table **S1**  Click here for additional data file
Genes (19): ANAPC15, AP2M1, CBX7, DCAF7, DOK6, ERBB4, FHDC1, FLI1, HELZ, HOXD13, IL17RD, LRATD1, MSANTD2, SLC15A1, SLC16A6, SLC39A5, SRSF2, ST6GALNAC5, ZNF385B
